Gene lists read by software from the paper's tables and supplementary files (Rummagene). Names were converted to human gene symbols, whatever the organism studied; row order is not kept.

Genes (5): MT-CO1, RAG1, MC1R, MT-ND4, PRLR
Column: peerj-07-6944-s001.docx-0-Locus
Caption: (RAG1), and melanocortin 1 receptor (MC1R). Primers used for PCR amplifications are listed in **Table S1**  Supplementary Information  Click here for additional data file

Paper: PMC6544014
